Gene lists read by software from the paper's tables and supplementary files (Rummagene). Names were converted to human gene symbols, whatever the organism studied; row order is not kept.

Genes (5): DLX2, EMX1, FOXG1, PAX6, TBR1
Column: v1.xml-Table_1-Unnamed_0

Paper: PMC4122237
